Paper: PMC13710728
Source: Rummagene, which extracts columns of genes from supplementary tables. Genes are given as human symbols even where the study used another organism, and not in the table's order.

Column: ADVS-9999-e78429-s013.pdf-7-Gene
Genes (36): CAV3, KCNJ12, UQCRH, JPH2, MYBPC3, CPT1B, ACADS, TNNT2, PLN, HADHA, SDHB, COX5A, KCNJ2, ACADM, HADHB, MYH7, VCL, TCAP, MYH6, SLC27A1, RYR2, TTN, ATP2A2, ACADL, TNNI3, ATP5F1A, GJA1, TNNI1, TBP, MYL2, SCN5A, GAPDH, ACTC1, NDUFB8, ACADVL, MYL7
